Source: Rummagene, which extracts columns of genes from supplementary tables. Genes are given as human symbols even where the study used another organism, and not in the table's order.

Genes (8): C12orf57, C2, C3, C4A, C5, C6, C7, C9
Column: pharmaceutics-14-00772.nxml--Formulation_Code
Caption: The physicochemical characterization of the developed CA-SNEDDS formulations (C1–C10) is shown in **Table 4**  Characterization of the CA-loaded SNEDDS. Mean ± SD, n = 3C1C2C3C4C5C6C7C8C9C10

Paper: PMC9028143
